Source: Rummagene, which extracts columns of genes from supplementary tables. Genes are given as human symbols even where the study used another organism, and not in the table's order.

Genes (27): B2M CD19 CD27 EBI3 GAPDH GUSB HPRT1 IL10 IL12A IL12B IL13 IL15 IL17A IL17F IL2 IL23A IL27 IL5 IL6 IL7 IL9 IRF5 LTA TNFSF10 TNFSF13 TNFSF13B TUBB
Column: Table_1.docx-0-Gene_Name
Caption: mRNA expression of 33 genes encoding for membrane markers, cytokine receptors or transcription factors (**Table SI**)  Click here for additional data file

Paper: PMC6693356
